Paper: PMC9399107 (part 2 of 9)
Source: Rummagene, which extracts columns of genes from supplementary tables. Genes are given as human symbols even where the study used another organism, and not in the table's order.

Column: 41467_2022_32627_MOESM6_ESM.xlsx-12_main_cell-types-gene_name_Myeloid_cells
Caption: PCA, UMAP, and Leiden clustering independently for further analysis. For these analyses, the first **3**  Supplementary Data 3
Genes (496): ABCA1 ACSL1 ACTB ACTN1 ACTR2 ADA2 ADAP2 ADGRE2 ADISSP AGTRAP AIF1 ALDH2 ALDOA ALOX5 AMPD2 ANPEP ANXA2 ANXA5 AOAH AP1S2 AP2S1 APLP2 APOBEC3A AQP9 ARAP1 AREG ARL8B ARPC1B ARPC2 ARPC3 ARPC5 ARRB2 ASAH1 ATF5 ATG3 ATOX1 ATP13A3 ATP1B3 ATP2B1 ATP5F1E ATP6AP1 ATP6V0B ATP6V0C ATP6V0D1 ATP6V1B2 ATP6V1F BACH1 BASP1 BCL2A1 BID BLVRA BLVRB BNIP3L BRI3 C19orf38 C1QA C1QB C1QC C1orf162 C5AR1 C9orf72 CALHM6 CAPG CAPNS1 CARD16 CASP1 CCDC88A CCL3 CCL3L1 CCRL2 CD14 CD163 CD300A CD300C CD300E CD302 CD33 CD36 CD4 CD63 CD68 CD74 CD83 CD86 CD93 CDKN1A CEBPB CEBPD CFD CFL1 CFP CHMP1B CIITA CIMAP1B CLEC12A CLEC4A CLEC4E CLEC7A CLTA CMTM6 CNPY3 COMT CORO1C COTL1 COX8A COXFA4L3 CPPED1 CPVL CREG1 CRTAP CSF1R CSF2RA CSF3R CST3 CSTA CSTB CTSB CTSC CTSD CTSH CTSL CTSS CTSZ CUX1 CXCL16 CXCL2 CXCL8 CYBA CYBB CYRIA DAPK1 DBI DBNL DMXL2 DSE DUSP6 EFHD2 EHBP1L1 EIF4A1 EIF4EBP1 EMILIN2 EMP3 ENO1 EPB41L3 EREG ETS2 ETV6 FCER1G FCGR1A FCGR2A FCGR3A FCGRT FCN1 FERMT3 FES FGD2 FGL2 FGR FKBP1A FLNA FLOT1 FOSL2 FPR1 FTH1 FTL G0S2 GAA GABARAP GADD45B GAPDH GAS7 GCA GDI2 GK GLIPR2 GLRX GLUL GNA13 GNA15 GNAI2 GNAQ GNB1 GNB2 GNB4 GNG10 GNG5 GNS GPCPD1 GPR183 GPX4 GRB2 GRINA GRK2 GRN GSN GSTO1 GSTP1 H3-3A HBEGF HCK HCLS1 HEXB HIF1A HIGD2A HLA-DMA HLA-DMB HLA-DPA1 HLA-DPB1 HLA-DQA1 HLA-DQA2 HLA-DQB1 HLA-DRA HLA-DRB1 HLA-DRB5 HMOX1 HNMT HRH2 HSBP1 ICAM1 IER3 IFI30 IFITM3 IFNGR1 IFNGR2 IGSF6 IL13RA1 IL18 IL1B IL1RN IL6R IRAK3 IRF8 ITGAX ITGB2 JAML KCTD12 KDM6B KLF10 KLF4 KYNU LACTB LAIR1 LAMTOR1 LAMTOR2 LAMTOR4 LAP3 LAPTM5 LAT2 LCP1 LGALS1 LGALS2 LGALS3 LGALS9 LGMN LILRA1 LILRA2 LILRA5 LILRB1 LILRB2 LILRB3 LILRB4 LIMS1 LITAF LRP1 LRRC25 LRRFIP1 LST1 LTBR LY86 LY96 LYN LYZ MACROH2A1 MAFB MAN2B1 MANBA MAP3K8 MARCKS MCL1 MCTP1 MEF2C METRNL MFSD1 MGAT1 MNDA MOB1A MPEG1 MPP1 MS4A4A MS4A6A MS4A7 MT-ND4 MTPN MXD1 MYD88 MYL6 MYO1F MYO9B NAAA NAGA NAGK NAIP NAMPT NBPF26 NCF2 NCOA4 NFE2L2 NFKB1 NFKBIA NFKBID NFKBIZ NICOL1 NINJ1 NLRP3 NME2 NOP10 NOTCH2 NPC2 NR4A3 NUDT16 OAZ1 OGFRL1 OLR1 OSCAR OSM PAK1 PAPSS2 PARVG PEA15 PECAM1 PFDN5 PFKFB3 PFN1 PGD PGLS PHACTR1 PICALM PIK3AP1 PILRA PIM3 PKM PLAUR PLBD1 PLEK PLEKHB2 PLEKHO1 PLIN2 PLSCR1 PLXDC2 POMP PPIF PPT1 PRAM1 PRELID1 PSAP PSME2 PTAFR PTGS2 PTPN6 PTPRE PTTG1IP PYCARD QKI RAB10 RAB20 RAB24 RAB31 RAB32 RAC1 RASSF2 RASSF4 RBKS RBM47 REL RELT RETN RGS10 RGS19 RGS2 RHOA RHOG RILPL2 RIN3 RIPK2 RNASE6 RNASEK RNASET2 RNF13 RNF130 RNF144B RNF149 RNH1 RNPEP RPS24 RTN4 S100A10 S100A11 S100A12 S100A4 S100A6 S100A8 S100A9 SAMHD1 SAT1 SCIMP SCPEP1 SDCBP SEC11A SERF2 SERP1 SERPINA1 SERPINB1 SERPINB6 SERPINB9 SGK1 SH2B3 SH3BGRL3 SH3BP2 SIGLEC10 SIRPA SKAP2 SLC11A1 SLC15A3 SLC16A3 SLC25A37 SLC25A5 SLC25A6 SLC31A2 SLC43A2 SLC7A7 SLC8A1 SMCO4 SNX10 SOCS3 SOD2 SPG21 SPI1 SPINT2 SRGN STAB1 STX11 STXBP2 SYK SYNGR2 TALDO1 TAMALIN TBXAS1 TCIRG1 TET2 TGFBI THAP2 THBD THBS1 THEMIS2 TIMP1 TIMP2 TKT TLN1 TLR2 TLR4 TMEM176A TMEM176B TMSB10 TNFAIP2 TNFRSF1A TNFRSF1B TNFSF13 TNFSF13B TOM1 TPI1 TPM3 TPM4 TPP1 TRAPPC5 TREM1 TSPO TYMP TYROBP UBE2D1 UNC93B1 UPP1 VAMP5 VAMP8 VASP VCAN VEGFA VIM VMA21 VSIR WARS1 YBX1 YBX3 ZEB2 ZFAND5 ZNF385A ZYX

Column: 41467_2022_32627_MOESM6_ESM.xlsx-12_main_cell-types-gene_name_Smooth_muscle_cells
Caption: PCA, UMAP, and Leiden clustering independently for further analysis. For these analyses, the first **3**  Supplementary Data 3
Genes (496): A2M A4GALT ACTA2 ACTG2 ACTN1 ACTN4 ADAMTS1 ADAMTS4 ADAMTS9 ADAP2 ADGRA2 ADGRF5 ADIRF AEBP1 AKAP12 ALDOA ANGPT1 ANGPT2 ANKRD10 ANO1 ANTXR1 ANXA5 AOC3 AOPEP AP2M1 APOLD1 APP ARHGAP1 ARHGAP10 ARHGAP17 ARHGAP29 ARHGEF17 ARID5B ASAH1 ASAP1 ATF3 ATOX1 ATP1B2 ATP1B3 ATP5F1B AXL B3GNT2 BAG3 BCAM BCAP29 BEX3 BGN BMP1 BNIP3L BSG BST2 C11orf96 C12orf57 C1QTNF1 C1R C1S C1orf54 C5orf24 CALD1 CALM2 CALU CAMTA1 CAV1 CAV2 CAVIN1 CAVIN3 CCDC102B CCDC3 CCDC80 CCN1 CCN2 CCND1 CD151 CD248 CD276 CD59 CD63 CD9 CDC42EP1 CDC42EP4 CDH11 CDH6 CDKN1A CEBPB CEBPD CHCHD10 CLEC11A CLIC4 CLMN CLTA CNN1 CNN3 COL12A1 COL14A1 COL18A1 COL1A1 COL1A2 COL3A1 COL4A1 COL4A2 COL5A1 COL5A2 COL6A1 COL6A2 COL6A3 COMT COX4I2 COX7A1 COXFA4L2 CPE CRIP1 CRIP2 CRISPLD2 CRTAP CRYAB CSNK1E CSPG4 CSRNP1 CSRP1 CSRP2 CST3 CTNNA1 CTSB CTSL CYB5R3 CYSTM1 DBNDD2 DCN DDAH2 DDR2 DENND2B DKK3 DLC1 DST DSTN DUSP14 DYNLL1 EBF1 ECE1 ECM1 EDIL3 EDNRA EFEMP2 EFHD1 EGFL6 EGR1 EHD2 EID1 EIF4A3 EMILIN1 EMP2 ENG ENPEP EPAS1 EPHX1 EPS8 ESAM ESD ETS2 FAM114A1 FAM13C FAM162B FARP1 FAT1 FBLIM1 FBXO32 FERMT2 FHL1 FILIP1 FILIP1L FKBP10 FLNA FLOT1 FN1 FOS FOSB FOXF1 FOXS1 FRZB FSTL1 FTH1 FXYD1 FXYD6 GADD45B GAPDH GEM GGT5 GINM1 GJA4 GJC1 GNG11 GPR4 GPRC5C GPX3 GRINA GRK5 GRN GSN GSTM3 GSTP1 GUCY1A1 GUCY1B1 H1-0 H2AJ HCFC1R1 HES1 HES4 HEY2 HEYL HIF1A HIGD1B HIP1 HSPB1 HSPB6 HSPB8 ID1 ID3 ID4 IER2 IER3 IFI27 IFITM2 IFITM3 IGFBP4 IGFBP5 IGFBP7 ILK INAFM1 IRAG1 ISYNA1 ITGA1 ITGA7 ITGAV ITGB1 ITM2B JAG1 JUN JUNB KANK2 KCNE4 KCNJ8 KCNMB1 KIAA0040 KLF10 KLF9 LAMA4 LAMA5 LAMB2 LAMC1 LAPTM4A LDHA LEPROT LGALS1 LGALS3BP LGI4 LGMN LHFPL6 LIMS1 LMNA LMOD1 LOXL2 LPP LRRC32 LTBP1 LTBP4 LURAP1L MAFF MAGED2 MAP1B MAP1LC3A MAP3K20 MAP3K7CL MAP4 MCAM MEF2C MFGE8 MGLL MGP MGST3 MIDN MMP11 MRPL32 MSRB3 MT1E MT1M MT2A MTHFD2 MXRA8 MYADM MYC MYH11 MYL6 MYL9 MYLK MYO1B MYO1C NBL1 NDN NDRG2 NDUFB4 NDUFS2 NECTIN2 NES NEURL1B NEXN NFASC NFIA NFIC NID1 NME2 NME4 NNMT NOTCH3 NR2F2 NR4A1 NREP NRP1 NUCKS1 NUDT4 NUPR1 OAT OAZ2 OLFML2A OLFML2B OPTN PALLD PARVA PCOLCE PDE1A PDE3A PDE5A PDGFA PDGFRB PDK4 PDLIM1 PDLIM3 PDLIM5 PDLIM7 PEAK1 PFN2 PGF PHLDA1 PHLDA2 PHLDB1 PKIG PLAC9 PLCE1 PLS3 PLXDC1 PMEPA1 PMP22 POMP PPIC PPP1R12A PPP1R14A PPP1R15A PRDX1 PRKAR1A PRKG1 PRSS23 PSMB5 PTGIR PTK2 PTMA PTMS PTN PTP4A3 PTPRK PXDN RAB13 RAB31 RAB34 RAC1 RARRES2 RASD1 RASL11A RASL12 RBP1 RBPMS RBPMS2 RCAN2 RCN1 RERG RGS16 RGS5 RHOA RHOB RHOC RND3 RNF24 RNH1 RRAS RSU1 RTL8A RTL8C S1PR3 SBDS SCARB2 SDC2 SELENOM SELENOP SELENOW SEPTIN10 SEPTIN11 SEPTIN4 SEPTIN7 SERPINB6 SERPINF1 SERPING1 SERPINH1 SERPINI1 SERTAD1 SGCA SGCB SGCE SH3BGRL SKP1 SLC25A3 SLC39A1 SLC7A2 SLIT3 SMOC2 SMTN SNCG SOCS2 SOCS3 SOD3 SORBS2 SORBS3 SORT1 SPARC SPARCL1 SPTBN1 SPTSSA STOM SYDE1 SYNM SYNPO2 TACC1 TAGLN TBX2 TCEAL4 TCEAL9 TCF4 TCIM TEAD2 TFPI TGFB1I1 THBS1 THY1 TIMP1 TIMP2 TIMP3 TINAGL1 TJP1 TLN1 TMEM14C TMEM165 TMEM47 TNFRSF12A TNFRSF1A TNS1 TNS2 TNS3 TPI1 TPM1 TPM2 TPM4 TPPP3 TRIP6 TSC22D1 TSPAN3 TUBA1A TUBA1B TUBA1C TUBB TUBB4B TUBB6 TUSC3 UACA UBA2 UBE2E2 UGCG VASN VCL VIM WASL WFDC1 YBX3 ZEB2 ZFAND5 ZFHX3 ZFP36 ZFP36L1 ZNF503 ZNF580

Column: 41467_2022_32627_MOESM6_ESM.xlsx-12_main_cell-types-gene_name_T_cells_NK_cells
Caption: PCA, UMAP, and Leiden clustering independently for further analysis. For these analyses, the first **3**  Supplementary Data 3
Genes (492): AAK1 ABI3 ABRACL ACAP1 ACTB ACTG1 ACTR3 ADGRE5 AKNA ALOX5AP ANKRD12 ANKRD44 ANXA1 ANXA6 AOAH APBB1IP APMAP APOBEC3G APRT ARAP2 ARF6 ARHGAP15 ARHGAP30 ARHGAP4 ARHGAP45 ARHGAP9 ARHGDIB ARHGEF1 ARHGEF3 ARID4B ARID5A ARL4C ARL6IP5 ARPC1B ARPC2 ARRB2 ATP2B4 ATP6V0E2 B2M BATF BCL11B BIN1 BIN2 BTF3 BTG1 BTN3A2 BUB3 C12orf57 C9orf78 CALM1 CALM3 CAMK4 CAP1 CAPZB CASP8 CBLB CCL4 CCL4L2 CCL5 CCND2 CCND3 CCNH CCNI CCSER2 CD2 CD226 CD247 CD27 CD28 CD37 CD3D CD3E CD3G CD40LG CD44 CD48 CD5 CD52 CD53 CD6 CD69 CD7 CD8A CD8B CD96 CD99 CDC42SE1 CDC42SE2 CDKN1B CELF2 CFL1 CHST12 CIB1 CITED2 CKLF CLDND1 CLEC2B CLEC2D CLIC3 CMTM3 CNBP CNN2 CNOT6L COMMD6 CORO1A COTL1 CREM CRIP1 CRYBG1 CST7 CTLA4 CTSC CTSW CXCR3 CXCR4 CXCR6 CYFIP2 CYRIB CYTIP DAZAP2 DDIT4 DDX24 DDX5 DEF6 DENND1C DENND2D DHRS7 DNAJB1 DOCK10 DOCK8 DOK2 DRAP1 DUSP2 DUSP4 EEF1A1 EEF1D EIF3F ELF1 EMB EML4 EMP3 EPB41 EPC1 ETS1 EVI2A EVL FAS FAU FCMR FGD3 FKBP5 FLNA FLT3LG FMNL1 FNBP1 FXYD5 FYB1 FYN G3BP2 GATA3 GBP2 GBP5 GIMAP1 GIMAP2 GIMAP4 GIMAP5 GIMAP7 GLIPR1 GMFG GNG2 GNLY GPR171 GPR174 GPR183 GPR65 GPRIN3 GPSM3 GRAP2 GSTK1 GYPC GZMA GZMB GZMH GZMK GZMM HCLS1 HCST HERPUD2 HINT1 HLA-A HLA-B HLA-C HLA-E HLA-F HMGB2 HNRNPA0 HNRNPA1 HNRNPDL HNRNPF HNRNPLL HOPX HSPA8 ICAM3 ICOS ID2 IDS IFITM1 IFITM2 IKZF1 IKZF3 IL10RA IL2RB IL2RG IL32 IL7R INPP4B IPCEF1 ISG20 ITGA1 ITGA4 ITGAE ITGAL ITGB2 ITGB7 ITK ITM2A ITM2B JAK1 JAK3 JAML KIF2A KLRB1 KLRC1 KLRD1 KMT2E LAG3 LAPTM5 LAT LBH LCK LCP1 LCP2 LDHA LDHB LEPROTL1 LIMD2 LIME1 LITAF LPXN LSP1 LTB LY6E MAP4K1 MAT2B MATK MBNL1 MBP MCUB MGAT4A MSN MYBL1 MYH9 MYL12A MYL12B MYO1F MYO1G NAP1L4 NCOR2 NDFIP1 NFATC2 NHERF1 NIBAN1 NKG7 NLRC3 NPM1 NR3C1 ODF2L OSTF1 OXNAD1 PAIP2 PARP8 PAXX PBX4 PBXIP1 PCED1B PDCD1 PDCD4 PDE3B PDE4D PFN1 PGAM1 PGK1 PHLDA1 PIK3IP1 PIK3R1 PIM1 PITPNC1 PLAAT4 PNRC1 POLR3GL PPP1CA PPP1R18 PPP1R2 PPP2R5C PRDM1 PRF1 PRKACB PRKCH PRKCQ PRMT2 PSMB8 PSMB9 PSME1 PSTPIP1 PTGER4 PTPN22 PTPN4 PTPN7 PTPRC PTPRCAP PYHIN1 RAB27A RABGAP1L RAC2 RAN RAP1A RAP1B RASA2 RASAL3 RASSF5 RBL2 RBMS1 RCAN3 RESF1 RGCC RGL4 RGS1 RGS10 RHOA RHOF RHOG RHOH RNF125 RNF149 RNF166 RNF19A RNF213 RORA RPL10 RPL10A RPL13 RPL14 RPL17 RPL19 RPL21 RPL23A RPL26 RPL27 RPL28 RPL3 RPL30 RPL36AL RPL4 RPL6 RPLP1 RPLP2 RPS12 RPS14 RPS15A RPS16 RPS19 RPS2 RPS21 RPS25 RPS26 RPS27 RPS27A RPS29 RPS3 RPS3A RPS4X RPS4Y1 RPS6 RPS7 RPSA RUNX3 S100A4 SAMD3 SAMHD1 SAMSN1 SARAF SASH3 SCML4 SELPLG SEPTIN1 SEPTIN6 SEPTIN7 SEPTIN9 SF1 SH2D1A SH2D2A SH3BGRL3 SH3KBP1 SHISA5 SIGIRR SIRPG SIT1 SKAP1 SKP1 SLA SLA2 SLAMF1 SLAMF6 SLC2A3 SLC38A1 SLFN12L SLFN5 SMCHD1 SOCS1 SOD1 SPN SPOCK2 SPON2 SRGN SRSF5 SRSF7 STAT4 STING1 STK10 STK17A STK17B STK4 STOM SUB1 SUN2 SUSD3 SYNE1 SYNE2 SYTL3 TAGAP TAP1 TBC1D10C TBX21 TC2N TCF7 TERF2IP THEMIS TIGIT TLE5 TMA7 TMC6 TMC8 TMEM50A TMIGD2 TMSB4X TNFAIP3 TNFAIP8 TNFRSF1B TOMM7 TPM3 TPT1 TRAF1 TRAF3IP3 TRAPPC1 TRAT1 TRIM22 TRIR TSC22D3 TSEN54 TSPAN14 TTC39C TUBA4A TXK TXNIP UBA52 UBE2D2 UBE2D3 UCP2 VIM WAS WDR1 WIPF1 XCL1 XCL2 YWHAB YWHAQ YWHAZ ZAP70 ZC3HAV1 ZFP36L2 ZNF831 ZYX

Column: 41467_2022_32627_MOESM6_ESM.xlsx-12_stromal_subsets-gene_name_Endo_1
Caption: PCA, UMAP, and Leiden clustering independently for further analysis. For these analyses, the first **3**  Supplementary Data 3
Genes (495): ABCG1 ABHD17A ABI3 ABL2 ABLIM1 ABRACL ACKR1 ACOT7 ACTN4 ACVRL1 ADA ADAM15 ADAMTS7 ADAMTS9 ADCY4 ADGRF5 ADGRG1 ADGRL2 ADGRL4 AFAP1L1 AFDN AGRN AKAP13 ALPK3 ANKRD11 ANKRD28 AP2S1 APLNR APOLD1 AQP1 ARAP3 ARGLU1 ARHGAP18 ARHGAP23 ARHGAP29 ARHGAP31 ARHGDIB ARHGEF12 ARHGEF15 ARL4A ARPC1B ARPC5L ASAP1 ATOX1 ATP5F1E B3GNT5 BACE2 BCAM BCL6B BCR BMPR2 C1orf54 C2CD4B CALCRL CALM1 CARD8 CCDC50 CCDC85B CCL14 CD109 CD200 CD320 CD34 CD74 CD81 CD93 CDA CDC37 CDC42BPB CDC42EP3 CDH13 CDH5 CDK17 CDK2AP1 CEMIP2 CFAP20 CFL1 CFLAR CHD3 CHD7 CITED4 CLDN15 CLDN5 CLEC14A CLIC1 CMIP CNKSR3 CNST COL15A1 COL4A1 COL4A2 COLGALT1 COTL1 CPLX1 CPNE2 CPNE5 CRIP2 CSF2RB CSGALNACT1 CSTB CTNND1 CTTN CTTNBP2NL CYTH1 CYYR1 DAPK3 DCHS1 DENND11 DGKZ DIAPH1 DIPK2B DLC1 DLL4 DOC2B DOCK4 DOCK6 DOCK9 DPYSL3 DUSP23 DUSP6 DYSF ECSCR EFNA1 EFNB1 EFNB2 EGFL7 EHD4 EIF4G2 ELK3 ELMO1 EMCN EML3 ENG ENO1 ENTPD1 EPAS1 EPB41L4A EPHB4 ERBIN ERG ERICH1 ESAM ETS1 EXOC3L1 EXOC3L2 F2RL3 FABP5 FAM167B FAM241A FAM43A FDPS FGD5 FGD6 FHOD1 FKBP1A FLI1 FLNB FLT1 FLT4 FMNL3 FNBP1L FRMD4B FRYL FSCN1 FXYD5 FYN FZD4 GALNT1 GALNT18 GARRE1 GASK1B GFOD2 GIMAP1 GIMAP4 GIMAP7 GIT1 GMFG GNAI2 GNAS GNB1 GNG11 GNG5 GRAMD1A GRB10 GUK1 HBEGF HCLS1 HDAC7 HECW2 HEG1 HERC1 HES1 HHEX HIP1R HLA-DRB1 HLA-E HSPA12B HSPG2 HTRA1 HYAL2 ICA1 ICAM1 ICAM2 IFI27 IGFBP7 IL3RA INPP5D INSIG1 INSR IPO11 ITGA5 ITGA6 ITGB4 ITM2A ITPRIP IVNS1ABP JAG2 JAM2 JCAD JMJD1C JUP KANK3 KBTBD2 KDR KIFC3 KLF6 KTN1 LAMA5 LAMB1 LAPTM5 LDB2 LEF1 LGALS9 LIMS2 LMBR1 LMO2 LPAR6 LRRC8A LUZP1 LXN LYL1 MACF1 MAGI1 MALL MAP1S MAP3K11 MAP4K4 MAPK11 MARCKS MARCKSL1 MAST4 MCAM MCF2L MCTP1 MECOM MEF2A MEF2C MEOX1 MFNG MGAT4A MGP MGST2 MLEC MMP15 MMRN2 MPZL2 MRPL17 MRTFB MSL3 MSN MT-CO2 MT-ND1 MT-ND2 MT-ND4 MT-ND5 MTUS1 MYCT1 MYL12A MYL12B MYO10 MYO15B MYO1E MYO5A MYO6 NAA38 NARF NDRG1 NDST1 NECTIN2 NEDD9 NES NFATC1 NFIB NHERF2 NIBAN2 NICOL1 NOL4L NOS3 NOSTRIN NOTCH1 NOTCH4 NOVA2 NOX4 NPDC1 NR5A2 NRP1 NRP2 NUAK1 NUDT14 OCIAD2 ORAI1 ORAI2 OTUD4 P2RY6 PALMD PARVB PCDH12 PCDH17 PDE2A PDGFB PECAM1 PGM2L1 PICALM PIEZO1 PIK3C2A PIK3C2B PIK3R3 PIM3 PINK1 PITPNC1 PKN1 PKN3 PKP4 PLCB1 PLCG1 PLEC PLEKHA1 PLEKHG1 PLEKHG5 PLEKHO2 PLK2 PLVAP PLXNA2 PLXND1 PMEPA1 PNP PODXL POLR2A PPFIBP1 PPM1F PPP1R13B PPP1R16B PRCP PREX1 PREX2 PRKCH PRKD2 PRSS23 PTMA PTPRB PTPRK PTPRM PXDN PXN RAB11A RAB13 RAI14 RALGAPA2 RALGDS RAMP2 RAMP3 RAPGEF1 RAPGEF3 RAPGEF4 RAPGEF5 RASA4 RASAL2 RASGRP3 RASIP1 RB1 RBP5 RCAN1 RDX RFLNB RGCC RGS3 RHOJ RIN2 RIPOR1 RNASE1 RND1 RNF145 RNF19A RNF213 ROBO4 RPGR RPS28 RRP12 RSRP1 S100A10 S100A16 S1PR1 SASH1 SBNO2 SCARF1 SEC14L1 SELE SELENON SEMA3F SEMA6B SERF2 SERPINE1 SGK1 SH2B3 SH2D3C SH3BGRL3 SH3BP2 SH3TC1 SHANK3 SHE SHROOM4 SIN3B SLC12A7 SLC29A1 SLCO2A1 SMAD1 SNRK SNTB2 SOX17 SOX18 SOX4 SOX7 SPG7 SPNS2 SPRY1 SPRY4 SPTBN1 SRGAP2 SRGN STAB1 STC2 STRN4 SULF2 SVIP SWAP70 SYNJ2 SYNPO TAMALIN TAOK2 TBCD TCF4 TECPR1 TEK TGFBR2 TGM2 THSD7A TIE1 TIPE1 TLNRD1 TM4SF1 TM4SF18 TMEM255B TMEM88 TMOD2 TMSB10 TNFAIP1 TNFAIP2 TNFRSF10B TNFRSF10D TNFRSF4 TNK2 TP53I11 TPM3 TPM4 TRIOBP TSPAN13 TSPAN14 TSPAN15 TSPAN18 TTYH3 UBALD2 UBTD1 UCK2 UPP1 UTRN VAMP5 VASH1 VWA1 VWF WWTR1 YES1 YPEL2 YWHAH ZNF267 ZNF385D

Column: 41467_2022_32627_MOESM6_ESM.xlsx-12_stromal_subsets-gene_name_Endo_2
Caption: PCA, UMAP, and Leiden clustering independently for further analysis. For these analyses, the first **3**  Supplementary Data 3
Genes (498): A2M ABCG1 ABI3 ACE ACSL5 ACTN4 ACVRL1 ADAM15 ADCY4 ADGRF5 ADGRG1 ADGRL4 ADIPOR2 AFAP1L1 AIF1L ALPL APLNR APOL3 APOLD1 APP AQP1 ARAP3 ARHGAP18 ARHGAP29 ARHGAP31 ARHGDIB ARHGEF15 ARHGEF3 ARL2 ARL4A ARPC1B ARRDC2 ASAP1 ASS1 ATOH8 ATXN3 AVPR2 B2M B3GNT5 BAALC BCAM BCAP31 BCL6B BNIP2 BST2 BTN3A2 BTNL9 CA4 CALCRL CALM1 CARD10 CARD16 CARHSP1 CASKIN2 CAV1 CAV2 CAVIN1 CAVIN2 CCDC69 CCDC85B CCND3 CD320 CD34 CD36 CD59 CD74 CD9 CD93 CDC37 CDC42 CDC42EP1 CDC42EP3 CDC42EP4 CDH5 CEBPG CFAP20 CFI CFLAR CLDN5 CLEC14A CLEC1A CLEC2B CLEC3B CLIC1 CLIC2 CLIC4 CLIC5 CMTM8 CNBP CNN3 COL15A1 COX17 CPD CRACDL CRIP2 CTNNA1 CTNNAL1 CTNNB1 CTNND1 CTSH CX3CL1 CXCL12 CYB5A CYSLTR1 CYSTM1 CYTH1 CYYR1 DDIT4 DDX5 DIPK2B DLC1 DLL4 DOCK9 DUSP1 DUSP6 ECSCR EFNA1 EFNB1 EFNB2 EGFL7 EHD4 EIF1 ELF1 ELK3 ELMO1 EMCN EMP1 EMP2 ENG EPAS1 EPHB4 EPHX1 ERG ESAM ETS1 ETS2 EVA1C EXOC3L2 F2RL3 F8 FABP5 FAM107A FAM110D FAM167B FAM177A1 FCN3 FDPS FGD5 FKBP1A FKBP9 FLI1 FLOT1 FLT1 FOXP1 FSCN1 FXYD5 FXYD6 FZD4 GABARAPL2 GALNT18 GAS6 GBP4 GFOD1 GIMAP1 GIMAP4 GIMAP5 GIMAP6 GIMAP7 GIMAP8 GJA1 GMFG GNAI2 GNAS GNB2 GNG11 GNG5 GPR146 GPRC5B GRAMD1A GRB10 GSN GUK1 GYPC H3-3A H3-3B HDAC7 HECW2 HEG1 HERPUD1 HES1 HEY1 HIF3A HLA-A HLA-B HLA-C HLA-DMA HLA-DMB HLA-DPA1 HLA-DPB1 HLA-DQA1 HLA-DQB1 HLA-DRA HLA-DRB1 HLA-DRB5 HLA-E HLA-F HMGB1 HPCAL1 HSPA12B HSPA1A HSPG2 HYAL1 HYAL2 ICA1 ICAM1 ICAM2 ID1 ID2 IER2 IFI16 IFI27 IFI44L IFI6 IFIT1 IFIT3 IFITM1 IFITM2 IFITM3 IFNGR1 IGFBP2 IGFBP4 IGFBP7 IL32 IL3RA INHBB INPP1 INSR IPO11 IRF1 IRF7 ITGA1 ITGA6 ITIH5 ITM2A ITM2B ITPKB JAM2 JCAD JMJD1C JUP KANK3 KDR KIAA1671 KLF2 KLF4 KMT2E LAP3 LCN6 LDB2 LIFR LIMCH1 LIMS2 LIPF LMCD1 LMO2 LNX1 LPAR6 LRRC32 LRRFIP1 LY6E LYSMD2 MALL MAP1LC3B MAP3K11 MAST4 MCF2L MCTP1 MECOM MEF2A MEF2C MFSD6 MGAT1 MGAT4A MGLL MGMT MGP MGST2 MLEC MMRN2 MPZL2 MRTFB MSN MTUS1 MX1 MYCT1 MYL12A MYL12B NCKIPSD NCOA3 NCOA7 NDRG1 NDUFA12 NECTIN2 NEDD9 NES NFIB NHERF2 NKX2-3 NOS3 NOSTRIN NOTCH4 NPDC1 NQO1 NRN1 NRP1 OSBPL1A OSTF1 P2RY8 PAK4 PALM2AKAP2 PALMD PCDH1 PCDH12 PCDH17 PCGF2 PDE2A PDGFD PEA15 PECAM1 PGA3 PGC PIK3R3 PITPNC1 PKP4 PLA1A PLAAT3 PLCB1 PLCG1 PLCG2 PLPP1 PLPP3 PLSCR1 PLVAP PLXNA2 PML PNP PODXL POMP PPA1 PPFIBP1 PPM1D PPP1R16B PRDX1 PREX1 PRKCH PRMT1 PRSS23 PRX PSMB8 PSMB9 PSME1 PTGES3 PTPRB PTPRM PXN RAB11A RAB5C RAC1 RAMP2 RAMP3 RAPGEF1 RAPGEF2 RAPGEF3 RAPGEF4 RAPGEF5 RASA4 RASIP1 RB1 RBP5 RBP7 RDX RGCC RGL2 RHOA RHOC RILPL2 RIPOR1 RNASE1 RND1 RNF115 ROBO4 RPS28 S100A10 S100A16 S1PR1 SASH1 SCNN1B SDCBP SEC14L1 SELENON SELENOP SELENOW SEMA6A SERINC3 SERTAD1 SGK1 SH2D3C SH3BGRL2 SH3BP5 SHANK3 SHE SHISA5 SLC14A1 SLC2A3 SLC44A2 SLCO2A1 SLFN5 SMAGP SNAI1 SNRK SNX3 SOCS2 SOCS3 SORBS2 SOS1 SOX17 SOX18 SOX7 SP100 SPARC SPARCL1 SPRY1 SPTBN1 SRGN SRP14 ST6GALNAC3 STARD8 STC1 STING1 STOM STXBP1 SULF2 SWAP70 SYNE2 SYNGR2 SYNPO SYPL1 TACC1 TAGLN2 TBCD TCF4 TCIM TEK TFF3 TGFBR2 THBD TIE1 TIMP3 TJP1 TM4SF1 TM4SF18 TMCC3 TMEM109 TMEM204 TMEM255B TMEM50A TMEM88 TMSB10 TNFAIP1 TNFRSF10D TNFSF10 TNS2 TPM3 TSC22D1 TSPAN12 TSPAN13 TSPAN14 TSPAN7 TUBA1B TXNIP UBC UTRN VAMP3 VAMP5 VAT1 VSIR VWA1 VWF WARS1 WASF2 WWTR1 XAF1 YES1 YWHAB YWHAE YWHAH ZFP36 ZNF366

Column: 41467_2022_32627_MOESM6_ESM.xlsx-12_stromal_subsets-gene_name_Endo_3
Caption: PCA, UMAP, and Leiden clustering independently for further analysis. For these analyses, the first **3**  Supplementary Data 3
Genes (496): ABLIM1 ACKR1 ACTG1 ACTN1 ADAM15 ADAMTS9 ADCY4 ADGRG6 ADGRL4 ADIRF AFF1 AHR AKR1C3 ANXA1 ANXA2 AP1S2 APLNR APOLD1 AQP1 ARHGAP31 ARHGDIB ARL2 ARL4A ARL6IP1 ARPC1B ARPC5L ASAP1 ASPH ASRGL1 ATP1A1 ATP8B1 BACE2 BAIAP2 BBLN BCAM BCAP31 BCL10 BIRC3 BMPR2 BTF3 C2CD4B C7 CALCRL CALML4 CARD16 CARD8 CASP4 CAV1 CAVIN2 CCDC50 CCDC68 CCDC69 CCDC85B CCL14 CCL23 CCND3 CD109 CD320 CD34 CD55 CD59 CD74 CD93 CDC37 CDC42 CDC42EP3 CDH5 CEMIP2 CEP68 CFI CFLAR CLDN15 CLDN5 CLEC14A CLEC1A CLEC2B CLEC3B CLEC7A CLIC2 CLU CMIP CNKSR3 CNN3 COTL1 CPD CPE CPXM2 CRIM1 CRIP2 CSF2RB CTNNAL1 CTSS CXCL2 CYB5A CYP1B1 CYTH1 CYYR1 DAAM1 DDX3X DIPK2B DNAJA1 DOC2B DOCK4 DOCK9 DPYSL3 DUSP23 ECE1 ECSCR EEF1A1 EEF1B2 EGFL7 EHD4 EIF1 EIF3E EIF3I EIF4B ELF1 ELK3 ELMO1 EMCN EMP1 ENG ENPP2 ENTPD1 ENY2 EPAS1 EPB41L3 EPB41L4A EPHB4 ERG ESAM ETS2 EVA1C F11R FABP5 FAM107A FAM167B FAM171A1 FAM241A FAU FBLN2 FGD5 FIS1 FKBP1A FLI1 FLNB FLOT1 FNIP2 FOSL1 FOXC1 FOXO1 FOXP1 FRMD4B FXYD5 FZD4 FZD6 GAPDH GASK1B GIMAP1 GIMAP4 GIMAP6 GIMAP7 GIMAP8 GJA1 GMDS GNAI2 GNB4 GNG11 GNG5 GSTK1 GUK1 HAPLN3 HDGFL3 HEG1 HHEX HINT1 HIPK3 HLA-B HLA-DMA HLA-DPA1 HLA-DPB1 HLA-DQA1 HLA-DQB1 HLA-DRA HLA-DRB1 HLA-DRB5 HLA-E HMGN3 HSD17B11 HSPG2 HYAL2 ICA1 ICAM1 ICAM2 IFI16 IFI27 IFI44L IFITM1 IGFBP4 IL1R1 IL33 IL3RA IL6ST INPP1 INSIG1 IPO11 IRF1 ITGA6 ITGB4 ITM2A ITM2B ITPKC ITPRID2 JAM2 KANK3 KBTBD2 KCTD12 KLF2 KLF7 KTN1 LDB2 LDHA LEF1 LEPR LGALS9 LHX6 LIFR LIMCH1 LIMS2 LITAF LMCD1 LMO2 LPAR6 LPCAT4 LRATD2 LRG1 LRMDA LRRC1 LRRFIP1 LTC4S LY6E LY96 LYST MADCAM1 MALL MANSC1 MAP1LC3B MAP3K11 MAP3K8 MARCKSL1 MATN2 MBNL1 MCTP1 MCUB MECOM MEOX1 MFNG MGAT4A MGST2 MMP28 MMRN1 MMRN2 MPZL2 MRTFB MSN MTUS1 MYCT1 MYL12A MYRIP NACA NAMPT NASP NCOA7 NDRG1 NECTIN2 NEDD9 NFIB NFKBIA NNMT NOP10 NOP53 NOS3 NOSTRIN NPC2 NPDC1 NR2F2 NRN1 NRP1 NUCB1 OCIAD2 OLFM1 PABPC1 PALM2AKAP2 PALMD PARVB PCBP2 PCDH17 PDCD4 PDE2A PDIA5 PDLIM1 PECAM1 PERP PIK3C2A PIM3 PKP4 PLA1A PLAAT3 PLCB4 PLEKHG1 PLSCR1 PLVAP PLXND1 PNP POLE4 PPP2R5A PPP3CA PRCP PREX2 PRKCH PRSS23 PRXL2A PTPRB PTPRM PXN RAB11A RAB3C RACK1 RAI14 RALGAPA2 RAMP2 RAMP3 RAPGEF3 RAPGEF5 RASA4 RASIP1 RBP5 RCAN1 RELL1 RHOJ RNASE1 RND1 RNF115 ROBO4 RPGR RPL10 RPL11 RPL12 RPL13 RPL15 RPL17 RPL18 RPL18A RPL19 RPL22 RPL24 RPL26 RPL28 RPL29 RPL3 RPL30 RPL31 RPL32 RPL34 RPL35A RPL36 RPL36A RPL37 RPL37A RPL39 RPL4 RPL5 RPL7 RPL7A RPL8 RPL9 RPLP0 RPLP2 RPS12 RPS13 RPS14 RPS15 RPS15A RPS18 RPS19 RPS2 RPS21 RPS23 RPS24 RPS25 RPS27A RPS28 RPS3 RPS3A RPS4X RPS5 RPS6 RPS7 RPS8 RPS9 S100A10 S100A16 S1PR1 SASH1 SCARF1 SDCBP SELE SELENOW SELP SEMA6A SEPTIN6 SERBP1 SERP1 SERPINB1 SH3BGRL2 SH3BGRL3 SH3BP5 SHC1 SHE SHROOM4 SLC25A25 SLC29A1 SLC41A3 SLCO2A1 SMAD1 SNCG SNTB2 SOCS2 SOCS3 SOX7 SPARCL1 SPHK1 SPNS2 SPTBN1 SPTLC2 SRGN ST6GAL1 STAB1 SULF2 SWAP70 SYNE2 SYNGR2 TACC1 TAGLN2 TBC1D4 TCF4 TCN2 TEK TESC TGFBR2 TGFBR3 TGM2 THBD THSD7A TIAM1 TIE1 TJP1 TLL1 TM4SF1 TMCC3 TMEM219 TMEM255B TMEM273 TMEM70 TMOD3 TMSB10 TMSB4X TMTC1 TNFAIP1 TNFRSF10B TNFRSF10D TNFRSF1A TNFRSF1B TNFSF10 TOMM5 TPD52L1 TPM3 TPST2 TPT1 TRIB1 TSPAN14 TSPAN6 TSPAN7 TSPO UFC1 UGCG UPP1 VAMP3 VWF WARS1 WNK1 WWTR1 YBX1 YBX3 YPEL2 ZNF385D

Column: 41467_2022_32627_MOESM6_ESM.xlsx-12_stromal_subsets-gene_name_Endo_4
Caption: PCA, UMAP, and Leiden clustering independently for further analysis. For these analyses, the first **3**  Supplementary Data 3
Genes (495): A2M ABCB1 ABL2 ABLIM1 ACE ACTN4 ACVRL1 ADAM15 ADAMTS6 ADAR ADCY4 ADD1 ADGRF5 ADGRL4 ADIPOR2 ADORA2A ADRB2 AFDN AGPAT1 AIF1L AK1 AKAP13 ALPL AMD1 ANXA2 ANXA3 AOPEP APBB2 APOL3 APOL4 APP AQP1 AQP7 ARAP3 ARF1 ARGLU1 ARHGAP17 ARHGAP31 ARHGAP4 ARHGEF15 ARHGEF2 ARID5A ARL15 ARL2BP ARL6IP5 ARPC1B ASRGL1 ASS1 ATP13A3 ATP1A1 ATP2A3 ATP5PF ATP8A1 ATP8B1 B2M BACE2 BCAM BMX BNIP2 BST2 BTNL9 C19orf33 CALM1 CAPZA2 CASKIN2 CAV1 CAV2 CAVIN1 CAVIN2 CCDC3 CCDC85B CCDC88C CCPG1 CD151 CD2AP CD320 CD34 CD46 CD58 CD59 CD74 CD9 CD93 CD99 CDC37 CDC42BPA CDC42EP3 CDC50A CDH5 CDKN1A CEP68 CFAP36 CFLAR CLDN15 CLDN5 CLEC14A CLEC3B CLIC3 CLIC4 CLIC5 CLU CNBP CNDP2 COX17 COX5A CPNE2 CPNE8 CRIP1 CRIP2 CRYBG3 CTNNA1 CTTNBP2NL CX3CL1 CXCL12 CYB5R3 CYSTM1 CYTH1 CYYR1 DAZAP2 DDX5 DEPP1 DGKE DHH DHRS3 DLL4 DOCK9 DSTN DUSP1 ECE1 ECSCR EDN1 EFNA1 EFNB2 EGFL7 EGFL8 EIF1 EIF4G2 ELF1 ELMO1 ELN EMCN EMP1 EMP2 EMP3 ENG ENPP4 EPAS1 EPHA4 ERC1 ERG ESAM EVA1C EXOC6 F11R FABP5 FAM107A FAM124B FBLN2 FBLN5 FDPS FES FEZ2 FGD5 FGL2 FIS1 FKBP1A FLI1 FLNB FLOT1 FLOT2 FLT1 FOXP1 FRMD4B FRYL FUT8 FXYD5 FZD6 GABARAPL2 GADD45B GARRE1 GAS6 GATA2 GCH1 GFOD1 GIMAP1 GIMAP4 GIMAP6 GIMAP7 GIMAP8 GIPC2 GJA4 GJA5 GLUL GNAI2 GNAQ GNAS GNB1 GNG11 GNG5 GPR146 GPRC5B GSN H3-3A H3-3B HBEGF HEG1 HERPUD1 HEY1 HHEX HIP1 HIP1R HLA-A HLA-B HLA-C HLA-DMA HLA-DPA1 HLA-DRA HLA-DRB1 HLA-DRB5 HLA-E HNRNPA2B1 HPCAL1 HSD17B11 HSD17B12 HSPA12B HSPB1 HSPG2 HYAL2 ICA1 ICAM2 ID1 ID3 IFI27 IFI44L IFI6 IFIT1 IFIT3 IFITM1 IFITM2 IFITM3 IFNGR1 IL32 IL33 IL3RA INPP5K IQGAP1 IRF1 IRF6 ISG15 ITGA5 ITGA6 ITGB4 ITPRID2 ITSN2 JAG1 JAG2 JAM2 KBTBD2 KCNN3 KCTD12 KIAA1671 KLF2 KLF3 KLF4 KRT10 KRTCAP2 KTN1 LAP3 LAPTM5 LEPR LEPROT LGALS3 LGALS9 LIFR LIMA1 LIMCH1 LIMS2 LIPA LMO2 LPCAT2 LRRC8A LRRC8C LRRFIP1 LSR LTA4H LTBP4 LTC4S LYL1 MALL MANSC1 MAP3K11 MAP4 MAST4 MCTP1 MCUB MECOM MEF2A MET MGP MGST2 MIDN MMP28 MMRN2 MOB2 MRPL33 MSN MSX1 MTUS1 MX1 MYCT1 MYH9 MYL12A MYL12B MYO1E NCKAP1 NDRG4 NEBL NEDD9 NES NFKBIA NHERF2 NOS3 NOTCH4 NPDC1 NRN1 NTHL1 NTPCR NUDT14 OCIAD2 ORAI1 PALMD PARVB PAXX PCDH1 PCMTD1 PCSK5 PDCD4 PECAM1 PELI1 PI16 PIK3C2A PIK3C2B PIK3R3 PIR PKN3 PLCB4 PLCG2 PLEC PLLP PLPP1 PLS3 PLSCR1 PLXNA2 PNP PODXL POMP PPA1 PPM1D PREX1 PREX2 PRKX PSIP1 PSMB8 PSMB9 PTMA PTPN14 PTPRB PTPRM PTTG1IP RAB2A RAB6A RAC1 RAD21 RALB RAMP2 RAPGEF1 RAPGEF3 RAPGEF5 RASIP1 RBKS RDX RGS3 RHOA RHOB RHOC RILPL2 RIPOR1 RNASE1 RUNDC3B S100A10 S100A11 S100A16 S100A6 S1PR1 SAT1 SCNN1B SDCBP SEC11C SEC14L1 SELENOW SEMA3G SERINC3 SERPINE2 SH2D3C SH3BGRL3 SHE SHISA5 SHKBP1 SHROOM4 SIGIRR SIPA1L2 SLC14A1 SLC16A14 SLC29A1 SLC44A2 SLC48A1 SLC6A6 SLCO2A1 SLFN5 SMAD6 SOCS2 SOCS3 SOS1 SOX13 SOX17 SOX18 SOX7 SP100 SP110 SPTAN1 SPTBN1 SRGN SRP14 SSUH2 STING1 STMN1 STOM STX12 SULF1 SUN1 SWAP70 SYNE2 SYNGR2 SYNJ2 SYNPO SYT11 TACC1 TAGLN2 TAMALIN TAP1 TBC1D1 TCN2 TEK TGOLN2 THBD THSD7A TIE1 TIFA TIMMDC1 TIMP3 TINAGL1 TJP1 TLE5 TM4SF1 TM6SF1 TMBIM1 TMEM100 TMEM109 TMEM178A TMEM47 TMSB10 TMTC1 TNFRSF1B TNFRSF4 TNFSF10 TOX2 TPM3 TSC22D1 TSPAN14 TSPAN2 TSPAN7 TSPO TUBA4A TXNIP UBE2J1 USHBP1 UTRN VEGFC VIM WARS1 WNK1 WWTR1 XAF1 YWHAH ZFP36

Column: 41467_2022_32627_MOESM6_ESM.xlsx-12_stromal_subsets-gene_name_Fib_1
Caption: PCA, UMAP, and Leiden clustering independently for further analysis. For these analyses, the first **3**  Supplementary Data 3
Genes (494): ABCA1 ABCC4 ACO1 ACSL4 ACTA2 ACTN1 ADAMTS2 ADM AEBP1 AGT AGTRAP AKR1A1 AKR1B1 AKR7A2 ALDH1A3 ALDOA ANGPTL2 ANKH ANKRD10 ANTXR1 ANTXR2 ANXA5 AP3S1 ARF4 ARL1 ATP2A2 ATP6AP2 ATP6V0E1 B4GALT1 BASP1 BEX3 BGN BICC1 BTG3 C11orf96 C12orf57 C19orf53 C1R C1RL C1S C1orf122 C2 C3 C5orf15 CALD1 CALR CALU CAPZB CCDC71L CCDC80 CCL11 CCL2 CCN1 CCN2 CCN4 CD302 CD44 CD63 CD82 CDCP1 CDH11 CEBPB CERCAM CFB CHI3L1 CHIC2 CHID1 CHL1 CHPF CIBAR1 CISD1 CKAP4 CLEC11A CLIP3 CLMP CMTM3 CNIH1 CNN2 COL12A1 COL1A1 COL1A2 COL3A1 COL5A1 COL5A2 COL6A1 COL6A2 COL6A3 COL7A1 COL8A1 COXFA4 CPQ CPXM1 CPZ CREB3L1 CREB3L2 CSGALNACT2 CST1 CTHRC1 CTSA CTSB CTSC CTSK CUTA CXCL1 CXCL14 CXCL2 CXCL3 CXCL8 CYBA CYGB DCBLD1 DCN DEGS1 DENND2B DERL1 DIO2 DKK3 DNAJC15 DNAJC3 DNPH1 DRAM1 DSE DYRK3 ECM1 EDIL3 EDNRB EFEMP1 EFEMP2 EIF5A ELL EMC7 EMID1 EMILIN1 EMP3 ENC1 EPSTI1 ERGIC3 ERLEC1 ERRFI1 F2R F2RL2 F3 FAM114A1 FAM20C FARP1 FAT1 FBH1 FBLIM1 FBLN1 FBLN5 FBN1 FGF7 FGFR1 FHL2 FIBIN FILIP1L FKBP10 FKBP11 FKBP7 FOXF1 FRMD6 FSTL1 FTH1 FTL GABARAPL1 GAPDH GAS7 GDE1 GDF15 GEM GGT5 GJA1 GK GLIPR1 GLMP GLT8D2 GPC1 GPX7 GPX8 GRINA GSTO1 HACD4 HDLBP HEXB HGF HM13 HSP90B1 HSPA5 HSPA8 HSPH1 HTRA3 IAH1 IER3 IFI27L2 IGFBP3 IGFBP5 IGFBP6 IKBIP IL15RA IL1R1 IL32 IL7R INHBA IRS1 ISLR ISOC1 ISOC2 ITGA11 ITGBL1 ITM2C JTB KDELR2 KDELR3 KIAA0930 KIAA1217 KIAA1755 LAPTM4A LGALS1 LGALS3 LGALS3BP LIMS1 LMAN1 LMCD1 LOX LOXL1 LOXL2 LRP1 LRRC59 LRRN4CL LSAMP LTBP2 LTBR LUM LY6E MAGED1 MAN2B1 MCL1 MCTP2 MDK MEST MFAP2 MFAP4 MFGE8 MICAL2 MICALL2 MIF MME MMP1 MMP11 MMP14 MMP19 MMP2 MMP23B MMP3 MOXD1 MPG MPST MRC2 MRPS24 MSC MXRA5 MXRA8 MYDGF MYL6B MYL9 MYLK NBL1 NDN NEXN NFE2L2 NFKBIE NICOL1 NID1 NINJ1 NME1 NME2 NNMT NR2F1 NRG1 NSG1 NTM NUPR1 OLFML3 OST4 OSTC P3H1 P3H4 P4HB PAG1 PALLD PANX1 PAPPA PAPSS2 PARK7 PARVA PCBD1 PCDH18 PCOLCE PDGFC PDGFRA PDGFRB PDIA3 PDIA4 PDIA6 PDLIM3 PDLIM4 PDPN PFKFB3 PFKL PFN1 PFN2 PGAM1 PGM1 PHLDA1 PHLDA2 PHPT1 PIM1 PKIG PKM PLAAT4 PLAT PLAU PLAUR PLD3 PLEKHA5 PLIN3 PLK3 PLOD1 PLOD2 PLXDC2 PODN PODNL1 POLR2L POSTN PPIB PPIF PPP1CC PRDM1 PRDX4 PRDX5 PRDX6 PRELID1 PRNP PROCR PRR16 PSD3 PSMA2 PSMB10 PSME2 PTGDS PTGER2 PTGES PTGS1 PTK7 PTPRE PTS PYCARD QSOX1 RAB31 RAB32 RAB34 RAMP1 RARRES1 RARRES2 RBP1 RCN1 RCN2 RCN3 RELB RGS10 RHBDD2 RHOBTB3 RIPK2 RND3 RNF149 RNF24 ROBO2 RPL28 RPLP0 RPN2 RPS27L RRBP1 RUNX1 S100A11 S100A6 SAT1 SCARB2 SCYL1 SDC2 SDC4 SEC13 SEC24D SEC61B SEC61G SELENOM SELENOS SEPTIN11 SERPINE2 SERPINF1 SERPING1 SERPINH1 SGCB SGCD SGIP1 SH3PXD2B SIPA1L1 SLC16A3 SLC35B2 SLC39A13 SLC39A6 SLC39A7 SMIM3 SOD2 SOX4 SPATS2L SPON1 SPON2 SPSB1 SQOR SQSTM1 SRPX2 SSPN SSR2 SSR3 SSR4 ST3GAL1 STAT1 STEAP1 SULF1 SURF4 TAGLN TAX1BP3 TCEAL9 TCF21 TGFB1 TGFBI TGIF1 THBS2 THY1 TIMP1 TIMP2 TM9SF1 TMED10 TMED3 TMED9 TMEM119 TMEM147 TMEM158 TMEM176A TMEM176B TMEM208 TMEM258 TMEM45A TMEM98 TNFAIP3 TNFAIP6 TNFRSF12A TNS3 TP53I13 TPBG TPM1 TPM2 TPM4 TPST1 TRIP6 TRPA1 TSPAN3 TSPAN4 TUBA1C TUBB TUSC3 TWSG1 TYMP UBD UCK2 UGCG UQCC2 UQCRQ VASN VCAM1 VCAN VEGFA VWA5A WARS1 WIPF1 WIPI1 WLS WNT2 WNT5A WTAP XBP1 YIF1A ZC3H12A ZCCHC24
